Source: Rummagene, which extracts columns of genes from supplementary tables. Genes are given as human symbols even where the study used another organism, and not in the table's order.

Genes (8): ENO1, GAPDH, HK1, LDHA, PDK1, PFKFB3, PKM, SLC2A1
Column: 12974_2021_Article_2279.nxml--Gene
Caption: was extracted from cells or tissues using TRIzol reagent. According to the manufacturer’s instructions, **1**  Primers used for q-PCR in this studyGAPDHPKM2ENO1HK1PFKFB3LDHAPDK1GLUT1

Paper: PMC8513209
